Paper: PMC9283578
Gene lists read by software from the paper's tables and supplementary files (Rummagene). Names were converted to human gene symbols, whatever the organism studied; row order is not kept.

Column: Table2.XLSX-Sheet1-id
Caption: Click here for additional data file
Genes (55): CD83, TNFRSF11B, HLA-DPA1, IRF8, SAMSN1, CD2, HLA-F, CCL5, RAB2B, CD53, DNAAF10, HLA-DMB, SCAMP4, PTPRC, TMEM9, LCP1, KDM5B, ICOS, APOBEC3G, GBP2, IL7R, IL10RA, GPI, ITM2A, B2M, SRGN, PLK2, GBP1, RMND5A, ARHGAP9, DNAJC22, CORO1A, ZNF829, CCND2, LGALS3BP, HLA-DRA, DOCK2, NCBP2, NLRC5, PTPRE, CD52, PLAC8, PTGER4, HLA-DQA1, CD8A, PLBD1, GPATCH2, CD69, ATP6V1B2, IFI16, IL17RD, KLRD1, BGN, HCLS1, ZYG11A

Column: Table1.XLSX-Sheet1-HLA-E
Caption: Click here for additional data file
Genes (1752): RBM39, TPM1, RTCB, HMGCL, SLC16A1, PAM, GPI, MFSD1, RMDN1, IPO9, PPP1CB, GOLGA4, NME6, NKTR, HMGN3, EPAS1, PCDHA9, NXF1, VENTX, LTAP1, LASP1NB, CTCF, TRIM2, KIAA1217, BNIP3L, KCNA7, RBMX, TSC1, F13A1, DNAJA1, BIRC6, TANK, NCMAP, RAB27A, ATP6V1B2, CHI3L2, ATF7IP, COL1A1, MED21, RDX, ANKRD62, SLC39A6, COLGALT1, GEMIN8, CCNL1, ZNF527, ZC3H7A, COL1A2, RREB1, HIGD2A, RPA1, RPL18A, RPL15, SLC40A1, UBC, AZGP1, RPLP0, EIF5A, MED19, SDCBP, IRF8, BID, PSMD13, CD81, DAAM1, ZNF124, TBCB, CDH23, DCUN1D2, BCAS2, SUMO2, RFT1, HUNK, DFFB, CLTC, PLAT, TSG101, TAGLN2, ERVV-1, FAM156A, GABARAP, SURF4, GNAS, VMP1, THUMPD1, APLP2, SNRPB, GRN, FAM117B, PACS2, EEF1A1, PPAT, MBTPS1, PCNA, MREG, AQP6, SESTD1, MARCKS, CPM, LCLAT1, UAP1, COPA, NFKBIZ, FARSA, C1orf198, NUP98, ATL2, SKA2, CLK1, TRMT9B, RNF222, HLA-DQA1, SERINC3, LPP, APOBEC3G, CDKN1A, KRT15, NME1, SMARCA5, YBX1, IFNGR1, PAFAH1B2, RNF14, ATP5F1C, EIF1, MAGED2, CAST, IGF1, VTA1, ZFAND6, RAB18, STX3, SUN1, CCNC, LCK, BNIPL, SMARCD1, CD8A, LRP6, MAGT1, DST, HSP90AA1, NUDT9, SINHCAF, ILF2, AZIN1, RB1CC1, FCGR2B, DOCK8, AKR1A1, AQP1, WAC, ZFP36L1, CORO1C, GAPDH, PTCD3, STK17B, PCOLCE, TBCD, MTMR9, GCLM, ACSL3, BBS5, HP, SLC36A2, PDE4B, GLO1, CRX, HLA-C, VIM, GNL2, ZNF780B, ME2, KRT23, SHISA9, SEC61G, HSPA5, POSTN, AP4E1, NLRC3, JUNB, ARPC2, NEDD9, CAPZA1, CEBPG, ATP6V1G1, DNTTIP2, SPRED1, RPS14, PNMA2, SAR1A, VSIG4, NFKBIA, RPS4X, RBM34, RPL9, JMJD1C, CES3, PHIP, RPN2, EIF6, ATP5F1B, LITAF, SSR2, SLC35F2, RNF168, CCND1, CCN1, USP22, PRCP, XPR1, DUSP2, LRRC58, XRCC2, PSMC2, MYH9, IDH3B, CCNL2, ALDH18A1, ACBD7, AP4S1, FUCA2, ZNF638, GSTK1, SACM1L, CENPN, ZFAND5, SERPINA3, XRCC5, MLF2, LAP3, DSG1, PSMC6, RNF144B, TSPAN6, FSTL1, TXNL1, XRN2, SLC25A5, ZNF165, CTSB, KXD1, KIF1B, CDK5RAP3, WHAMM, BLCAP, FBN1, TIMMDC1, PAK1IP1, GOLGB1, GPX3, RABL6, PHB1, MPZL1, NHSL1, SPC25, SSR1, ZNF669, TULP4, CCT8, RSU1, RBPMS, LAPTM4A, ITGA5, CRYAB, GABRP, SDHD, RCAN1, HOOK3, NUDC, CHI3L1, DDX39A, GORASP2, GPATCH2, RAB21, CALD1, PTTG1IP, TRAPPC3, EIF4H, SLC35F1, PTBP2, EXOSC10, MEST, CDC123, SCD5, PSPH, ABCA13, FYTTD1, PLIN2, ASAH1, ZNF706, MYBPC1, NLRP12, HNRNPK, CORO1A, IRAK3, SNRNP200, TXNL4A, PHACTR4, CTSK, DUSP6, THY1, SNRPC, DNAL1, ITPRID2, PCMTD1, ELF5, RUFY3, CD69, AHSA1, ATP5PB, CD14, PTCHD4, PTGES3L, DDX47, HSBP1, SLC43A3, SRSF11, ZNF829, RTN4, SKP1, SPINT1, MGST1, SFRP1, YIF1A, SCN11A, SPIB, MFAP4, TUBA4A, PCM1, HINT1, FYB1, SLC44A1, ZNF865, ROCK1, ITGA4, ATCAY, FAM162A, FBLN1, SRPRB, FMO2, CAV1, SKIL, FBXL20, PHLDA1, MIA2, DSP, ZNF562, LIPA, PARK7, BZW2, SF3B4, EPCAM, PTGES3, MGAT1, OSBPL2, RNF19A, STAT3, NBPF10, TOB1, GSTP1, CYP20A1, SMOC2, PHACTR2, YTHDF2, ACTG1, ULK2, SLC28A2, HERPUD1, SHISA5, SLC5A6, RPL37, MAN2B1, MANEAL, SAMHD1, PNISR, SRSF3, ZSCAN12, TFRC, PGM2L1, FAM227A, AMFR, STAC2, TBCC, UCHL5, INO80D, LRRC27, CYC1, RPS3, PARP8, PTP4A1, SIX4, GRHL1, PON2, HIGD1A, FNBP1L, CPNE1, KDM4B, DBI, SCAMP3, GPR155, ZNF22, IMPDH2, DYNC1I2, TMEM33, VPS35, FRRS1, TRAM1, DNAJC18, MYL6, SLC5A5, ARPC3, AMD1, OAZ1, COL6A3, VAMP8, C15orf40, KDM5B, CCND2, NAP1L4, AKAP13, ZMAT3, A2M, PSMD11, JAK1, ZC3H11A, CAPRIN1, LTA4H, MYO1B, FOSB, ATP1A1, EEF1G, DSC2, RAB2A, FUT6, TRPM7, APOL1, XKR9, NHLH2, SET, GNAI3, ALDH5A1, MTCH2, DUSP1, RPS25, KIF3A, LEPROT, TAP1, N4BP2L2, ZBTB4, RNF207, OSER1, ZDHHC9, SUMO1, CD74, SLC19A2, NACA, FBXO17, RPS20, MXRA7, OS9, NF2, PLEKHH1, ZNF92, ATP1B4, TPD52, RPS6, HSPA9, CCT4, CSRNP1, MATN2, S100A4, KRT17, UBE2D3, ADAM17, HDAC2, DHCR7, SEC14L4, EMC4, THBS1, MAB21L3, CDH3, SLC25A32, TMEM230, CD47, AKIP1, SERPINB9, RNF213, PSMB1, SERINC5, NINJ1, PIP4K2C, PPARA, SLA, PUF60, NCOA4, PRELID1, FDPS, SMYD4, DNM1L, CDC42SE2, CSDE1, COL6A2, ST6GAL1, RC3H1, RAB1A, TECR, CREG1, RNF170, THAP5, DKK3, TIMP3, CDK16, C1QBP, CHD6, HDLBP, IFI16, OAT, HAUS2, HCLS1, HINT3, FUS, SMAD2, VDAC1, ITGB8, CCL5, PTPRS, VDAC2, PELI1, HNRNPC, COL3A1, PGK1, EIF3H, CTNNA1, MYL12A, POPDC1, NAT10, RPL7L1, AGPAT5, UBA1, CLIP1, BTF3L4, EXOC3L2, DCAF13, KLRD1, SRSF6, NFKBIB, STOM, EFNA1, CHD1, ARL3, EIF4E, ACTA2, PFN2, CD36, HNRNPA3, PTPRCAP, ZSCAN22, RPS5, PPT1, CTSD, B2M, PDK4, TBCCD1, FKBP4, CEBPD, MIER1, NCOA7, PPIB, DYNLL1, GSN, KRT18, DNAJC22, CXCL3, MCFD2, SPARC, DNAJB14, NDUFV1, SLC26A4, ADSS2, NET1, PLBD1, TIMM23, PSME1, IRAK4, SERPINF1, RPL12, L2HGDH, RBP2, KIAA1614, ZNF554, STX1B, NFX1, PTPRC, CYTIP, TAPBP, CLN5, BIVM, EFEMP1, HNRNPH1, LYPLA1, MRPS18C, RBM4, LRRN4CL, SNTN, CXCL14, USP11, WSB1, CCL2, SFRP2, PRPF38B, ZNF264, CD46, SDC4, TGOLN2, STRN3, SLC16A13, TBC1D20, IL6ST, SEC61A1, PPCS, PTEN, CNDP2, TRPV1, SC5D, ODF2L, RNF121, CCDC80, EGR2, ANXA7, KCNJ5, TRA2A, ARID5B, SS18, CD44, PSME3, MORF4L1, DDX5, CD83, CIB1, FBXO7, DHCR24, OR7D2, DDAH2, BCL6, BIRC2, DNAJC8, VAPA, MEAF6, GPR37L1, TRMT112, NME4, TOMM20, YTHDF3, OASL, EIF2S3, PDIA3, PDE6A, RGS2, UQCRC2, PHAX, PLOD1, RAB13, SLC35F6, NR4A1, ARL6IP1, CCT3, METTL8, GUCY1A1, OSTC, EPS15, RNASE1, SPINT2, CCBE1, SLC14A2, RPL28, SLC38A1, PPP1R3B, TBC1D23, ARF4, ABI1, DDX1, CMBL, UBAP1, RPL14, GNL3L, OPHN1, NWD1, KRT8, MAP7D3, SMIM19, IDH2, AP2M1, TRIP12, ZYG11A, RNF41, ACTL6A, VPS26A, P4HB, RPL3, ESYT2, HIVEP3, IL2RG, FCGRT, FUT1, EAF1, STK4, CD4, TFG, CD24, ERGIC2, CYP4V2, CCDC122, BZW1, HLA-DRB5, ADAR, PCDH11X, TENT4B, RAB6A, NRP1, KBTBD12, HLA-DPB1, MR1, GPANK1, GNG12, MAP1LC3C, PPM1H, APOD, SPATS2, ZNF445, MEAK7, PSMC1, CSNK1A1, GRHL2, PKM, PPIL6, AOAH, ATP5MG, DTD2, NUCLEOLIN, PUM2, GATAD1, RAB36, ADAT1, PIN4, F2R, SGCB, HILPDA, SERPING1, LMX1B, DHX15, DDX3X, SRSF7, EIF2S1, SCAMP4, BCCIP, SERP1, TMED10, SPCS2, SH3BGRL, ZSWIM1, XAF1, COPS8, CD9, CD84, SQSTM1, NOP58, LAPTM5, HNRNPF, TMEM213, EZR, CD52, MAP3K9, SLC25A6, MYADM, PRR13, CXCL2, RAD52, CCL3, GPNMB, CNN2, GUK1, CFDP1, BHLHE40, TSPO, TTC3, LDHA, NPFFR2, KDM5A, SNX2, UFM1, UBA3, ADRA1A, PDE7A, ITGA6, TMEM59, LAMTOR4, KIFAP3, RTRAF, CTNND1, PDCD10, RABGEF1, CASP1, ACTN4, DPP9, GTF2H2C, GPLD1, FLG2, TMEM130, ANAPC5, ENSA, ATP5MC1, PRKRA, TSC22D3, GCC2, IFI30, C3, TMBIM6, HOOK1, MIDEAS, PDIA4, MAT2B, PDLIM5, HLA-A, PGCKA1, C1QC, ADAMTS1, PLA2G4E, ZNF805, RGPD5, FABP5, XBP1, ASH2L, UBA7, TSPYL1, DNAJB9, IQGAP1, EIF3L, PDE12, FBXO3, SYNC, DEK, DDX24, SLC2A1, SLC35E3, CALML5, SLC39A11, SPAST, BUB3, ANXA1, TANGO2, EIF3E, SAR1B, SSB, CTSW, TCP1, DDB1, ANKRD30A, CASP4, ATP6V0A2, NUP50, TFCP2L1, SSR4, MVP, CHRNB1, AHNAK, CALM2, GLUL, KPNA1, KRT7, TIMM17A, UBE2W, SH3KBP1, DAZAP2, TSPAN3, CD164, HLA-DRA, TRMT10B, HSPA1B, SLC37A2, ATP6V1E1, FARSB, TGFBI, SFTPB, RMND5A, RBBP7, CLIC4, BRIX1, PSMB4, ETV6, C4A, FCGR3A, ALDH8A1, LBH, CACUL1, GOSR1, PDXK, MCF2L2, SLC6A4, CYP1A2, RPL13A, PPP2CA, OGT, CCT5, LSM14A, HNRNPH3, FDCSP, PCDH11Y, IK, OGFOD1, STYX, ATRX, SPCS3, NDUFA9, CD53, ZNF331, UGT8, PSMD10, TAX1BP1, SBDS, NEU1, ETNK1, ABCC9, CHD4, RECQL, RBM8A, TXNIP, ANXA2, GOLT1B, DDIT3, LTF, OSMR, EEF2K, SRP14, CXXC4, SMIM17, PDGFA, UBE4A, GSG1, TERF1, JUN, OLFML2A, CYB561D1, HLA-DQB1, SF3A3, SEC31A, BCDIN3D, PRMT1, TAT, AGR3, CBX3, MAGED1, IFIH1, CLIC1, CLDN7, ABCE1, PSMG3, NUDT19, LMAN2, PSMB6, AKAP5, EBF1, DSG2, ZMPSTE24, ZBTB10, ELF3, ZYG11B, NANS, ZNF713, DCN, LRPAP1, BLVRA, H1-0, TPM4, PIM2, FAM32A, PGRMC1, CXCL12, MRPL15, TFAP2C, NSUN4, CLN8, C16orf54, TLK1, TBL1XR1, CFI, RPLP2, ALDH9A1, THBS2, CPSF2, HMGN1, AEBP2, PSMD7, EIF3C, NELFCD, ECH1, STEEP1, IDI1, MPPE1, CMTM6, ADAM9, DMC1, SENP5, DNAAF10, PPP1R15A, CSF1R, MYBBP1A, GPN1, CSRP1, CYRIB, UBXN4, DHODH, GART, ANKRD10, PPP3CA, CDC50A, CLDN4, OSBPL9, EIF4A2, S100A16, ZNF850, RHOH, ITGB2, TNFRSF11B, BGN, BHMT2, NDUFV2, PPP6R3, MAL2, MAPRE1, FGFR1, XRCC6, CD96, SLC12A2, PAN3, RRP7A, NR4A2, NUDCD1, ISCU, PIGR, IFITM2, TNFSF10, FMN1, ITM2B, TPMT, MMD, ST14, CD2, GGNBP2, CCR7, YWHAQ, BRD3, TCF4, POLR2A, PIP4K2A, TARDBP, PRRC1, BTG1, SCPEP1, SORL1, PLS3, PADI2, RAB10, PSMD12, ITM2C, EEF1D, NONO, NEK5, NAE1, YWHAZ, DSTN, COX7A2L, MYH11, PSAP, ZNF543, SAA1, MXD1, ARL6IP5, MSN, PPP1R9A, PMP22, CCN2, EIF4G2, RANBP6, GTF3A, PAIP1, POLR2G, PSMD8, SPTAN1, ORC4, FOS, RERG, ZNF814, CCT6A, API5, NPHS1, PDCD6IP, IFRD1, RAC2, POU5F1, DBNL, CCDC125, ARPC1B, UTP23, ABCA9, UBB, RASGRP4, DNAJC10, TMSB4X, TAGAP, PPP2R5C, COPB1, SLC2A3, HMGCS1, SLC4A8, GASK1B, PLSCR1, TVP23C, OTUB1, MAPK13, GBP1, ARHGAP1, USP47, PCGF5, FGF5, PRKCH, EFNA5, TMEM120B, MISO1, SLC7A14, SRI, POLR2B, HNRNPM, GLG1, FLCN, DPT, PPIL3, BCAP31, PLAU, YWHAE, DNAJC3, KIT, RAP1GDS1, FOXP1, RAB3B, DHX9, TCIM, NUTF2, CHST6, HSPA13, EMB, UCHL3, RSL24D1, C6orf62, ANKZF1, RHOF, ADAMTS4, EBNA1BP2, TPM3, UQCRC1, LYZ, TCEA1, EMP1, RIT1, RNF157, SEC22B, ZXDC, LRRFIP1, VPS45, SETX, IL7R, EIF4G1, PERP, CALM1, ARCN1, UTRN, CD163, MAST4, PRKDC, MORF4L2, ZNF655, COL6A1, FMNL3, COPG1, KPNA2, PSMA6, TUBA1A, TENT5C, C1S, PSMC3, ERGIC3, LARP4B, NCBP2, ELOVL5, FCER1G, MRPL37, FXN, RAB2B, PIP, ARHGAP15, EML4, GHITM, NCOR1, NUPR1, EIF5, PLCXD1, PPP1CA, PNRC2, RPL5, ZBTB3, CCT7, DHRS3, HLA-F, ICOS, ALOX5AP, TSC22D1, TXLNA, RPS27, NPIPB5, MTG2, ARPC5, TAGLN, FCGR2A, RNH1, PAIP2, SELPLG, ATRAID, NANOG, PAPSS1, BTG2, MMS22L, ENTPD6, ATF4, TRPS1, ATP6AP2, NBN, COPB2, MDH2, BUD31, PGD, PROM1, CNNM3, DNMT3A, PFKFB3, HNRNPH2, SEC23B, DIO2, IBA57, MCM7, DESI1, APOBEC3D, TMCO1, RHOC, SERF2, SGK1, RIN2, CANX, KCNJ2, MX1, SOCS3, ERP44, DAP, GNB4, AOPEP, KIF5B, LEPR, TES, SGSM1, CTBP1, NUCB2, ZNF292, LRPPRC, TBC1D24, RPL13, EIF3A, INPP5K, SLC30A7, PLAUR, TMEM41B, PLXDC2, FNDC3B, FLII, NFIB, PGAM1, FUT2, SGPL1, SLC9A4, ZFR, ZEB1, PARD6B, HLA-DMB, CAPN2, KMT2E, LAMB1, ATF3, HM13, C7, SCAF11, AK3, CCDC47, AP1S3, LCP1, SCD, PSMD4, UGDH, UBAP2L, BFSP1, NRIP3, MBOAT1, TMED2, LGALS3BP, ZDHHC20, CD68, SPP1, GLS, B3GNT2, PSMD1, TRAF5, EIF4A1, DCAF8, IFT57, NARS1, PSMD6, G3BP2, IER2, ZNF761, DNAJB11, DSN1, NAA50, CD99, RESF1, GARRE1, MDM2, RNF2, ATP5F1A, CHTOP, HSD17B13, HMGN2, GREB1, ABHD15, RNPS1, DOCK4, SF3B1, TSSC4, BAG3, CFL1, IL17RD, PCYOX1, ICAM1, TADA3, MPZL2, LGMN, SRGN, YWHAB, SEC24A, UBE2L3, FKBP1A, INSR, B3GALNT2, TIA1, AGMAT, CAND1, CDH1, PSMB5, PRDX3, SELL, VCP, HIF1A, CNN3, TMEM9, DDOST, ECT2, TERF2, NDUFC1, SNAPC3, GOLGA7, NGRN, CYFIP2, KRT81, MMP2, ZNF772, TONSL, H3-3B, RBM7, RAP1B, ZNF347, ENTPD1, GSDMA, ZNF677, PIK3C2B, ING3, RND3, NT5DC3, TRIM22, NSUN2, SAMD12, PTK6, MYLK3, EEF2, RNF7, B4GALT1, PARP14, CHD2, TMEM212, NDRG2, GTPBP4, ARRDC3, DENND6A, RBL2, LY6E, OGDH, BAG4, TMEM154, HBP1, TAF7, EPRS1, NDUFS6, RPL19, PTGER4, GPBP1, HSP90AB1, MTDH, SH3BGRL3, ERCC4, CXCR4, CCL20, CIRBP, GMEB1, SRGAP2C, ASTN2, STRAP, PDIA6, VBP1, SAFB, AARSD1, CAPZA2, PRMT2, HSPA6, RPL10, HLA-DRB1, SLC25A37, NAA15, APP, SLC6A14, RO60, LMAN1, SAT1, MTPAP, RPL17, CEP41, MAVS, FKBP5, ARF1, CD82, GBP2, RNF125, S100A11, SASH3, TRMT2B, NR3C1, NNMT, MYL12B, PPP1R2, CHRM3, PDP2, EIF4A3, CACNG8, C1QB, CEACAM8, ASPH, SRSF5, ACTR2, IVNS1ABP, UBA6, LUM, SYNGR2, SRSF1, IGFBP7, FBXO34, TMED9, KLF10, RINL, PSME4, DYNLT1, FTL, LLGL1, RWDD1, LSP1, DNAJB1, PGAM5, SRRT, BIRC3, CAP1, NLRC5, FN1, WTAP, TCIRG1, ATP5PO, ANXA6, COA1, RSL1D1, ARL11, HYDIN, ZNF622, PRPS2, WDR1, JKAMP, KREMEN1, HLA-B, RAF1, ZFP36L2, ABRACL, NSMCE4A, EDEM1, KCNJ11, RPL8, ATXN10, YPEL5, CCR6, RBBP4, HADHB, OGN, HCAR1, RTN3, ERRFI1, PIK3IP1, HNRNPL, PTPN6, CDS2, THRAP3, AK2, CNOT7, USP10, C1R, ODR4, C1orf56, EID1, PBXIP1, DDX17, P2RY2, RBM43, CXADR, CTTN, GGPS1, TMX2, PTPRJ, CTNNB1, SOX4, STAT1, TM4SF1, CCL22, FAM120C, TLCD2, WDR43, SAMSN1, LRP1, HLA-DPA1, TPP1, STXBP3, HBS1L, PAPOLA, SNAP23, NOLC1, VCAN, WASF2, KIAA1549, ANP32E, MSR1, PRXL2A, ESYT1, SNRPD1, GPR183, IL10RA, M6PR, KCTD20, MTM1, PPP2R1A, ENTPD4, UQCRFS1, GTF2H3, ALDOA, SOX11, MCL1, RPS6KA3, ITGB1, MRPL30, PDHB, ETS2, PLK2, UBE2V2, MRPL13, EWSR1, ARHGAP9, PM20D2, CALU, KLHDC9, ADI1, RPS2, PKP2, DHRS7, ATP6V0B, ATP6AP1, FKBP14, MGP, LAIR1, EIF4EBP1, FLVCR1, ARHGDIB, SLC3A2, LAMP2, TACSTD2, BAZ2B, TRAF3IP2, PRSS23, POLR2M, RDH10, KDELR2, SLC38A2, PRPF39, CD63, TMEM87A, PSMA7, EHF, ZNF471, PSMB9, METTL2A, ACSL6, GLIPR1L2, CALR, REL, UCP2, XIAP, CAPG, DOCK2, RHEB, VAMP2, MRFAP1, PSME2, RANBP2, GLTP, WARS1, SNIP1, PLAC8, DCUN1D1, CDC27, ZNF280C, CDC42, KLF6, SLC9A7, IFNGR2, CYBRD1, NDUFA10, GADD45B, PSMC4, RPL23, RGS1, STAM2, TMC6, PTP4A2, APMAP, ACTR1A, CLU, BRD2, SNX27, SYNE1, RPN1, ADIPOR1, SCFD1, CDV3, MYLK, MSL1, RUNDC1, DLC1, TUT7, ZNF207, APOBEC3C, PRDX5, CCPG1, PTPRE, ZNF665, CHRNA5, KRT19, VDAC3, GREP1, TMEM127, RAB7A, TMEM50A, TM9SF2, PRKAR1A, FBXO6, SARNP, STK38L, ANXA5, SCP2, TVP23B, EIF3M, DTYMK, TMEM123, ZFP36, MFSD11, ENAH, SPARCL1, MUC16, DCAF11, SMARCE1, GANAB, FBXL5, TPI1, MMP7, SDF4, KLRK1, ITM2A, VSIG1, EOGT, TNFAIP3, SLC25A51, BCLAF1, GPC3, CLDND1, FBXO45, LMNA, ZNF492, CAMK2D, PABIR3, ZNF146, NOL11, RHOA, CA3, FNTA, VTCN1, HSP90B1, FBXO32, COPS6, LILRB3, HADHA, CREM, S1PR2, GPAA1, IST1, DNAJB6, CYB5R3, ZNF714, L1TD1, DLD, MYC, STAG2, ZEB2, RPS19, EI24, AEBP1, POLR3F, SRP9

Column: fgene-13-928175.nxml--Gene
Caption: a signature including 10 genes was developed based on the optimal λ (Figures 5A,B). **Table 1**  Genes involved in the signature and their coefficientsRMND5AZNF829KDM5BNCBP2GPIBGNCCND2PLBD1ZYG11AIL17RD
Genes (10): GPI, BGN, IL17RD, RMND5A, PLBD1, ZNF829, CCND2, NCBP2, KDM5B, ZYG11A
